Gene lists read by software from the paper's tables and supplementary files (Rummagene). Names were converted to human gene symbols, whatever the organism studied; row order is not kept.

Genes (8): C12orf57, C2, C3, C4A, C5, C6, C7, C9
Column: mmc2.xlsx-Supplementary_Table_3-Community
Caption: Supplementary Table LegendsSupplementary Tables

Paper: PMC9719905
